Source: Rummagene, which extracts columns of genes from supplementary tables. Genes are given as human symbols even where the study used another organism, and not in the table's order.

Genes (17): GATA2 GATA3 HOXC8 KLF15 KLF2 KLF3 KLF4 KLF5 KLF6 KLF7 KLF9 PRDM16 TBX1 TH TMEM26 TNFRSF9 UCP1
Column: JBS-33-1224395.nxml--Transcript
Caption: using the delta delta cycle threshold method (ΔΔCt) [45]. Primer sets are described in **Table 1**  Sequences of primers for RT-PCRPPARγ2C/EBPαC/EBPβC/EBPδWnt6Wnt10aWnt10bKLF2KLF3KLF4KLF5KLF6KLF7KLF9KLF15GATA2GATA3SREBP1cPRDM16PGC-1aUCP1TMEM26THDio2CD137HOXC8TBX1Cyclophilin A

Paper: PMC5143777
